Gene lists read by software from the paper's tables and supplementary files (Rummagene). Names were converted to human gene symbols, whatever the organism studied; row order is not kept.

Genes (1154): AAAS, AAR2, AARS2, AASS, AATF, ABCD3, ABCF1, ABCF2, ABHD14B, ABT1, ACACA, ACAD11, ACADSB, ACAT1, ACIN1, ACOT8, ACTB, ACTC1, ACTL6A, ACTR2, ADAR, ADNP, AFG2A, AFG2B, AGAP1, AHDC1, AIFM1, AKAP13, AKAP8L, ALDH18A1, ALDH1B1, ALDH1L2, ALG13, ALMS1, ALYREF, AMBRA1, AMOT, ANAPC7, ANGEL2, ANK3, ANKRD17, ANKRD28, AP1B1, AP2A1, AP2A2, AP2B1, AP2M1, AP3D1, AQR, ARAF, ARF4, ARHGAP39, ARHGEF2, ARHGEF40, ARID4A, ARID4B, ARL1, ARMCX5, ARRB2, ASCC3, ASH1L, ASH2L, ASPH, ASPM, ATAD3A, ATAD3B, ATAD5, ATP1A1, ATP2A2, ATP5F1A, ATP5F1C, ATP5MC2, ATP6V1A, ATXN10, AUP1, AURKB, BAG2, BAG5, BAG6, BAHCC1, BANF1, BAZ1A, BAZ1B, BBS1, BBX, BCCIP, BCKDK, BCLAF1, BCOR, BCORL1, BLVRA, BMS1, BRAT1, BRCA1, BRCA2, BRD4, BRIX1, BRMS1, BTAF1, BUB1, BUB3, BZW1, C1QBP, CABIN1, CAD, CALM2, CAMK2D, CAMK2G, CAMSAP3, CAND1, CAND2, CANX, CBX2, CBX4, CCAR2, CCDC47, CCDC88A, CCDC97, CCNT1, CCP110, CCT2, CCT3, CCT4, CCT6A, CCT7, CDC20, CDC27, CDC42EP1, CDC45, CDC7, CDC73, CDCA2, CDCA8, CDK1, CDK5RAP1, CDK5RAP2, CDKAL1, CDKN2A, CENPT, CEP170, CEP350, CEP43, CEP55, CEP57, CEP78, CEP95, CEPT1, CERK, CETN2, CFL1, CHD4, CHD7, CHD8, CHPF2, CHTF18, CLASP2, CLN6, CLPB, CLPX, CLTC, CNOT1, CNP, COPA, COPB1, COPG2, COQ8A, COQ8B, COX11, CPSF1, CPSF3, CPSF6, CPSF7, CRAMP1, CRTC2, CSE1L, CSNK1A1, CSNK1D, CSNK1E, CSNK2A1, CSNK2A2, CSNK2B, CTBP1, CTNND1, CTPS1, CTR9, CUL1, CWF19L2, CXXC1, DARS1, DARS2, DCTPP1, DDB1, DDX1, DDX11, DDX17, DDX20, DDX21, DDX23, DDX24, DDX39A, DDX39B, DDX41, DDX46, DDX47, DDX5, DDX52, DDX54, DGKE, DHX15, DHX30, DHX34, DHX37, DHX38, DHX9, DIAPH1, DIAPH3, DICER1, DIDO1, DIMT1, DIS3, DKC1, DMAP1, DNA2, DNAJA1, DNAJA2, DNAJA3, DNAJB1, DNAJB11, DNAJB2, DNAJB6, DNAJC16, DNAJC7, DNM2, DNTTIP1, DOCK7, DPM1, DPY30, DSP, DTWD2, DVL2, DYNC1H1, DYNLL1, DYNLT1, EARS2, ECD, ECPAS, ECT2, EDC3, EEF1A1, EEF1A2, EEF1G, EEF2, EEFSEC, EFTUD2, EHMT1, EHMT2, EIF3D, EIF3M, EIF4A1, EIF4ENIF1, EIF4G1, EIF5B, ELAC2, ELAVL1, ELP1, EMD, EP400, EPB41L5, ERAL1, ERCC2, ERCC3, ERF, ESF1, ESS2, ESYT2, ETFA, EXOC1, EXOC2, EXOC4, EXOC7, EXOSC10, FAAP100, FAF2, FAHD2A, FAM193A, FANCD2, FANCI, FAR1, FARSA, FASN, FASTKD5, FBL, FBXL12, FBXO7, FDXR, FIP1L1, FKBP8, FLII, FLNA, FLNC, FOXC1, FOXK1, FOXK2, FOXRED2, FRG1, FTSJ1, G3BP1, GALK1, GANAB, GAPDH, GART, GATAD2A, GBA1, GBF1, GCAT, GCDH, GCN1, GEMIN4, GFPT1, GGT7, GIGYF2, GLUD1, GMDS, GMPPA, GMPPB, GMPS, GNAS, GNL2, GNL3, GNL3L, GPATCH4, GPN1, GPRASP2, GRWD1, GTF2I, GTF3C1, GTF3C2, GTF3C3, GTF3C4, GTF3C5, GTPBP1, GTPBP4, GTSE1, GUF1, H1-3, H2AC18, H2AZ1, H2BC17, H2BC18, H3-3B, H3C14, H3C7, H4C16, HACD3, HACL2, HADH, HADHA, HADHB, HASPIN, HAT1, HAUS6, HAUS8, HAX1, HBS1L, HCFC1, HDAC1, HDAC2, HDAC6, HDHD5, HDLBP, HEATR1, HECA, HELLS, HELZ, HERC2, HIGD1A, HIRA, HJURP, HLTF, HNRNPA1, HNRNPA2B1, HNRNPC, HNRNPF, HNRNPK, HNRNPL, HNRNPM, HNRNPU, HPS6, HSD17B12, HSDL2, HSP90AA1, HSP90AB1, HSPA14, HSPA1B, HSPA2, HSPA6, HSPB1, HSPBP1, HSPD1, HUWE1, IARS1, IARS2, ICMT, IDH2, IDH3G, IFFO1, IFT172, IK, ILF2, ILF3, INCENP, ING1, ING2, INTS1, INTS12, INTS3, INTS5, IPO11, IPO4, IPO7, IPO8, IQGAP1, IQGAP2, IQGAP3, IQSEC1, IRAK1, IRF2BP1, IRS4, JAK1, JPH1, JUP, KANSL2, KARS1, KDM1A, KDM3B, KDM4B, KHSRP, KIAA0586, KIAA1671, KIF11, KIF18B, KIF1B, KIF20B, KIF2C, KIF7, KIFBP, KMT2A, KNL1, KPNA1, KPNA2, KPNA4, KPNB1, KRTAP4-6, KSR1, LARP1, LARP4B, LARS1, LAS1L, LDHA, LGMN, LIN54, LIN9, LLGL1, LMNA, LMNB1, LONP2, LPCAT1, LRIF1, LRPPRC, LRRC41, LSM12, LTN1, LTV1, LUZP1, MAEA, MAGED1, MAGED2, MAGED4, MAP1B, MAP2K3, MAP2K7, MAP4, MAP4K4, MAP7, MAP7D1, MAP7D2, MAP7D3, MAPKAP1, MAPRE2, MARK3, MAST3, MATR3, MBD3, MCCC2, MCM10, MCM3, MCM3AP, MCM4, MCM7, MCM8, MCM9, MCRS1, MDN1, MED1, MED12, MELK, METTL13, METTL15, MGA, MICOS13, MICU1, MICU2, MIF, MIS18A, MIS18BP1, MKI67, MLF2, MLLT11, MMS19, MOGS, MON2, MRPL10, MRPL12, MRPL21, MRPL37, MRPL4, MRPL50, MRPL53, MRPS18B, MRPS22, MRPS25, MRPS26, MRPS27, MRPS34, MRPS5, MSH2, MSH6, MSI1, MT-ATP8, MTA2, MTBP, MTCL2, MTFR1L, MTHFD1, MTHFD1L, MTHFD2, MTMR1, MTO1, MTOR, MTPAP, MTR, MTREX, MYBBP1A, MYBL2, MYCBP2, MYH10, MYH14, MYO19, MYO1B, MYO1C, MYO1D, MYO6, MYO9A, MYO9B, MZT2B, NAMPT, NAP1L1, NAP1L4, NASP, NAV1, NCAPD2, NCAPD3, NCAPG2, NCAPH, NCAPH2, NCOR1, NDUFA9, NDUFB10, NDUFS2, NDUFS3, NET1, NEURL4, NF1, NFKBIL1, NHP2, NIPSNAP1, NIPSNAP2, NISCH, NKAP, NMD3, NME1-NME2, NOC3L, NOC4L, NOL10, NOL9, NOM1, NONO, NOP56, NOP58, NOP9, NPAT, NPEPPS, NSF, NSMCE4A, NSUN2, NSUN5, NT5DC2, NTPCR, NUBP2, NUBPL, NUCLEOLIN, NUFIP1, NUMA1, NUP107, NUP133, NUP153, NUP155, NUP160, NUP188, NUP205, NUP210, NUP214, NUP88, NUP93, NVL, NXF1, OAT, OBI1, OFD1, OGT, OPA1, ORC3, P3H1, P4HA2, PA2G4, PABPC1, PABPC3, PABPC4, PAF1, PANK4, PARP1, PBRM1, PCBP1, PCBP2, PCNA, PDCD11, PDCD2, PDCD2L, PDE12, PDHA1, PDHB, PDS5A, PDS5B, PDXDC1, PDZD11, PELO, PES1, PEX1, PFAS, PGAM5, PGRMC1, PHC2, PHF3, PHF6, PHF8, PHGDH, PHLDB3, PI4KA, PIH1D1, PIK3R2, PIP5K1A, PITX2, PKN2, PKP2, PLCH1, PLD2, PLEC, PLEKHA5, PLEKHG4, PLEKHH3, PML, PNKD, PNN, PNO1, PNPLA6, POLA1, POLA2, POLD1, POLD3, POLDIP2, POLDIP3, POLE, POLE2, POLQ, POLR1A, POLR1B, POLR1C, POLR2A, POLR2B, POLR2C, POLR3A, POLRMT, POP1, PPIA, PPIB, PPIH, PPM1G, PPP1CA, PPP1CB, PPP2CA, PPP2R1A, PPP2R2A, PPP6C, PPP6R3, PRC1, PRDX6, PRKDC, PRMT5, PRPF19, PRPF3, PRPF31, PRPF38A, PRPF4, PRPF40A, PRPF6, PRPF8, PRPS1, PRR14L, PRR5, PSMA4, PSMA5, PSMB2, PSMC2, PSMC3, PSMC4, PSMC5, PSMC6, PSMD1, PSMD10, PSMD12, PSMD14, PSMD2, PSMD6, PSMD7, PTBP1, PTCD3, PTOV1, PTPN13, PTPN14, PTRH1, PYCR2, PYGL, QPCTL, QTRT2, RAB11FIP2, RACGAP1, RAD17, RADX, RAE1, RAF1, RALY, RANBP2, RARS2, RAVER1, RBBP4, RBBP7, RBFOX2, RBM14, RBM15, RBM25, RBM27, RBM34, RBM39, RBM42, RBMX, RCN2, RECQL4, RFC1, RFC2, RFC3, RFC4, RFC5, RHOT2, RICTOR, RIF1, RLIM, RNASEH2A, RNF126, RNF2, RNF213, RNF40, RPA2, RPA3, RPAP1, RPL10, RPL10A, RPL11, RPL13, RPL14, RPL15, RPL17, RPL18, RPL18A, RPL19, RPL21, RPL22, RPL22L1, RPL23, RPL24, RPL26, RPL27, RPL27A, RPL3, RPL32, RPL35, RPL38, RPL4, RPL6, RPL7, RPL7A, RPL8, RPL9, RPLP0, RPLP2, RPN1, RPN2, RPP30, RPRD2, RPS10, RPS11, RPS14, RPS15, RPS2, RPS20, RPS23, RPS24, RPS25, RPS26, RPS27, RPS27A, RPS3, RPS3A, RPS4X, RPS5, RPS6, RPS7, RPS8, RPSA, RRBP1, RRM1, RRP1B, RSU1, RTCB, RTEL1, RUVBL1, RUVBL2, S100A7, S100A9, SACK1H, SAMD1, SAMHD1, SAP130, SAP30, SAP30L, SARS2, SART1, SART3, SBF1, SCAF1, SCML2, SCO2, SDF2L1, SDF4, SEC13, SEC16A, SEC61A1, SELENBP1, SENP1, SENP3, SERPINH1, SET, SETD2, SETD5, SETX, SF1, SF3A1, SF3A2, SF3A3, SF3B2, SF3B3, SF3B4, SFXN4, SGO2, SHCBP1, SHMT1, SHMT2, SHPRH, SIN3A, SIN3B, SINHCAF, SIPA1L2, SKIC2, SKIC3, SKIC8, SKP1, SLC25A1, SLC25A10, SLC25A11, SLC25A13, SLC25A22, SLC25A3, SLC25A5, SLC25A6, SLC3A2, SLIT2, SLU7, SMARCA1, SMARCA4, SMARCA5, SMARCC1, SMARCD2, SMC1A, SMC2, SMC3, SMC4, SMC6, SMG7, SMN2, SMTN, SMU1, SNAP47, SND1, SNRNP200, SNRNP40, SNRPA, SNRPA1, SNRPB, SNRPB2, SNRPD1, SNRPE, SNW1, SNX9, SON, SPAG9, SPC24, SPEN, SPICE1, SPNS1, SPTBN1, SPTLC1, SPTLC2, SPTY2D1, SQSTM1, SRGAP2, SRP68, SRP9, SRRM2, SRSF3, SRSF9, SSB, SSR1, SSR4, SSRP1, STAG2, STIP1, STUB1, SUCLA2, SUCLG1, SUCLG2, SUDS3, SUGP2, SUN2, SUPT16H, SUPT6H, TAF1, TAF1C, TAF6L, TAF9B, TARDBP, TARS1, TARS2, TASOR, TATDN2, TBC1D10B, TBCD, TBL2, TCAF1, TCERG1, TCF25, TCF7, TCOF1, TCP1, TECR, TELO2, TERF2, TFB2M, TFDP1, TFIP11, THADA, THAP4, THOC1, THOC2, THOC3, THOC5, THTPA, TICRR, TIGD5, TIMM23, TIMM50, TIPRL, TK1, TMEM131, TMEM165, TMEM209, TMEM33, TMOD3, TMPO, TMX3, TNRC18, TOMM70, TOP2A, TOP2B, TOR1AIP2, TP53, TPP1, TPX2, TRABD, TRAFD1, TRAM1, TRIM27, TRIM28, TRIM37, TRIP12, TRIP13, TRMT112, TRMT1L, TRMT2A, TRMT44, TRO, TRRAP, TSC2, TSEN34, TSPYL1, TSPYL2, TSR1, TTC27, TTF2, TTK, TUBA1A, TUBA1C, TUBA4A, TUBB, TUBB2A, TUBB3, TUBB4A, TUBB4B, TUBB6, TUBB8, TUBG1, TUBGCP2, TUFM, TXN, TYK2, U2AF1, U2AF2, U2SURP, UBE2G2, UBE3C, UBN1, UBN2, UBR5, UBTF, UBXN1, UCK2, UGGT1, UMPS, UNC45A, UPF1, UQCRC2, URB1, USP1, USP22, USP39, USP7, USP9X, UTP14A, UTP15, UTP18, VAPA, VBP1, VIM, VPS13A, VPS4A, VWA8, WAPL, WDHD1, WDR26, WDR3, WDR36, WDR48, WDR5, WDR59, WDR6, WDR7, WDR76, WDR82, WIZ, WNK1, WRNIP1, WT1, WWP1, XAB2, XPC, XPO1, XPO5, XPOT, XRCC5, XRCC6, XRN1, XRN2, YEATS4, YTHDC2, YTHDF2, YWHAB, YWHAE, YWHAG, YWHAQ, YWHAZ, ZBED5, ZC3H11A, ZC3H18, ZC3H3, ZFC3H1, ZKSCAN1, ZKSCAN8, ZNF100, ZNF195, ZNF24, ZNF281, ZNF318, ZNF324, ZNF430, ZNF451, ZNF460, ZNF512, ZNF566, ZNF574, ZNF629, ZNF638, ZNF644, ZNF655, ZNG1A, ZNHIT6, ZXDC
Column: pone.0259128.s005.xlsx-out_tsne-S2_Table_t-SNE_results_on_proteins_that_were_significantly_changing_between_BRMS1_wild-type_and_the_mutants; pone.0259128.s004.xlsx-Statistics-Unnamed_6
Caption: wild-type and mutants and determine significant changes in protein levels between these two datasets (**S2 Table**)  t-SNE results on proteins that were significantly changing between BRMS1 wild-type and the mutants.(XLSX)  Click here for additional data file

Genes (13): AARS2, ABT1, ACTB, AQR, ARAF, ARF4, AURKB, BRCA1, CDKN2A, DDB1, FIP1L1, MTOR, RPL10
Column: pone.0259128.s008.xlsx-IPA-Unnamed_4
Caption: study are available from the Massive data repository (https://massive.ucsd.edu) using the identifiers listed in **S5 Table**  Reactome pathways analysis.(XLSX)  Click here for additional data file

Genes (19): ABT1, ACTB, AHDC1, AQR, ARAF, ARF4, ATP2A2, BRCA1, CDCA8, CDKN2A, CNP, COQ8A, CSNK2B, DNA2, IARS2, MTOR, NUP153, RPL15, TP53
Column: pone.0259128.s008.xlsx-IPA-Unnamed_5
Caption: study are available from the Massive data repository (https://massive.ucsd.edu) using the identifiers listed in **S5 Table**  Reactome pathways analysis.(XLSX)  Click here for additional data file

Genes (29): ACTB, AHDC1, ALDH18A1, AQR, ARAF, ARF4, ARHGAP39, ATP2A2, ATP5F1C, AURKB, BRCA1, CDCA8, CDKN2A, CSNK2B, DDB1, DDX20, DVL2, EARS2, ECT2, FIP1L1, HLTF, MCM3, MTOR, NCOR1, NXF1, RPL18, TP53, TSC2, TUBA1C
Column: pone.0259128.s008.xlsx-IPA-Unnamed_6
Caption: study are available from the Massive data repository (https://massive.ucsd.edu) using the identifiers listed in **S5 Table**  Reactome pathways analysis.(XLSX)  Click here for additional data file

Genes (29): AHDC1, ALDH18A1, AQR, ARAF, ATP2A2, AURKB, BRCA1, CDKN2A, CNP, CSNK2B, DDB1, DHX15, DNA2, DNAJA3, DVL2, EEF1A1, HNRNPL, IARS2, INTS1, IRAK1, MGA, MTOR, NONO, RPL15, RPL18A, SRSF3, TP53, TUBA1C, TUBB3
Column: pone.0259128.s008.xlsx-IPA-Unnamed_7
Caption: study are available from the Massive data repository (https://massive.ucsd.edu) using the identifiers listed in **S5 Table**  Reactome pathways analysis.(XLSX)  Click here for additional data file

Genes (30): ALDH18A1, ARAF, ATP2A2, AURKB, BRCA1, CDCA8, CDKN2A, DDB1, DDX20, DNAJA3, DNAJB2, DVL2, ECT2, EEF1A1, EXOSC10, FBXO7, GART, GTPBP4, H3C14, IARS2, MT-ATP8, MTHFD1L, MTOR, NUP153, PPP1CA, RPL18, RPL23, THOC2, TP53, TUBB3
Column: pone.0259128.s008.xlsx-IPA-Unnamed_8
Caption: study are available from the Massive data repository (https://massive.ucsd.edu) using the identifiers listed in **S5 Table**  Reactome pathways analysis.(XLSX)  Click here for additional data file

Genes (31): AQR, ARF4, ATP5F1C, AURKB, BRCA1, CDC42EP1, CDCA8, CDKN2A, CNP, CSNK2B, DDB1, DHX15, DNA2, DNAJB2, DYNLT1, ECT2, FBL, FBXO7, FOXC1, GBA1, H3C7, HDAC2, INCENP, MTOR, NCOR1, NXF1, POLE, RPL3, RPS7, SETX, U2AF2
Column: pone.0259128.s008.xlsx-IPA-Unnamed_9
Caption: study are available from the Massive data repository (https://massive.ucsd.edu) using the identifiers listed in **S5 Table**  Reactome pathways analysis.(XLSX)  Click here for additional data file

Genes (33): ARAF, ARHGAP39, ATP2A2, ATXN10, BRCA1, CDCA8, CDKN2A, CNP, COPB1, CSNK2B, DDB1, DDX20, DNA2, DNAJA3, EEF1A1, FBXO7, FIP1L1, GART, GBA1, GTPBP4, HDAC2, HLTF, INCENP, INTS1, MTHFD1L, MTOR, NCAPG2, NCOR1, RPL32, SLC25A10, SRSF3, TP53, XPOT
Column: pone.0259128.s008.xlsx-IPA-Unnamed_10
Caption: study are available from the Massive data repository (https://massive.ucsd.edu) using the identifiers listed in **S5 Table**  Reactome pathways analysis.(XLSX)  Click here for additional data file

Genes (32): ARF4, ARHGAP39, ATP2A2, ATP5F1C, BRCA1, BZW1, CDKN2A, CNP, CSNK2B, DDB1, DHX15, DNAJA3, DNAJB2, ECT2, EEF1A1, FBL, FOXC1, GPN1, GTPBP4, HDAC2, HLTF, HNRNPF, INCENP, MTOR, PELO, POLE, RPL9, SUCLA2, THOC2, TP53, TSC2, ZC3H11A
Column: pone.0259128.s008.xlsx-IPA-Unnamed_11
Caption: study are available from the Massive data repository (https://massive.ucsd.edu) using the identifiers listed in **S5 Table**  Reactome pathways analysis.(XLSX)  Click here for additional data file

Genes (33): ARHGAP39, ATP2A2, ATP5F1C, ATXN10, AURKB, CDCA8, CDKN2A, CNP, COPB1, DDB1, DNA2, DVL2, DYNLT1, FBL, FBXO7, GART, H3C14, HDAC2, HLTF, HNRNPL, INTS1, MTOR, NASP, NCAPG2, NOC3L, NUMA1, RPLP0, RPS15, RPS7, TP53, TSC2, TUBA1C, UQCRC2
Column: pone.0259128.s008.xlsx-IPA-Unnamed_12
Caption: study are available from the Massive data repository (https://massive.ucsd.edu) using the identifiers listed in **S5 Table**  Reactome pathways analysis.(XLSX)  Click here for additional data file

Genes (35): ATP2A2, ATP5F1C, ATXN10, BRCA1, CDKN2A, COQ8A, CSNK2B, DGKE, DHX15, DNAJA3, DNAJB2, DVL2, ECT2, EEF1A1, GART, GBA1, GTPBP4, H3C7, HJURP, HLTF, INCENP, INTS1, IRF2BP1, LLGL1, NOC3L, PDCD2, PELO, PSMC4, RBBP4, RPS15, SERPINH1, TP53, TUBB3, U2AF2, UBR5
Column: pone.0259128.s008.xlsx-IPA-Unnamed_13
Caption: study are available from the Massive data repository (https://massive.ucsd.edu) using the identifiers listed in **S5 Table**  Reactome pathways analysis.(XLSX)  Click here for additional data file

Genes (26): ATP5F1C, ATXN10, AURKB, BZW1, COPB1, DDB1, DNAJA3, DNAJB2, DVL2, EEF1A1, FBL, FOXC1, H3C14, HDAC2, INTS1, INTS3, LTN1, MTHFD1L, MTOR, PDCD2, RNF213, RPS2, RPS7, TP53, TUBA1C, XPOT
Column: pone.0259128.s008.xlsx-IPA-Unnamed_14
Caption: study are available from the Massive data repository (https://massive.ucsd.edu) using the identifiers listed in **S5 Table**  Reactome pathways analysis.(XLSX)  Click here for additional data file

Genes (32): ATXN10, AURKB, BRCA1, CDC42EP1, CDKN2A, COQ8A, DNA2, DNAJB2, DVL2, DYNLT1, ECT2, EEF1A1, FBXO7, FOXC1, GPN1, GTF2I, H3C7, HNRNPL, INTS5, LLGL1, LTN1, MOGS, MTOR, NXF1, POLE, RPL15, RPL23, RPS7, SERPINH1, TSC2, TUBB3, ZC3H11A
Column: pone.0259128.s008.xlsx-IPA-Unnamed_15
Caption: study are available from the Massive data repository (https://massive.ucsd.edu) using the identifiers listed in **S5 Table**  Reactome pathways analysis.(XLSX)  Click here for additional data file

Genes (29): AURKB, BRCA1, BZW1, CDKN2A, CNP, CSNK2B, DNAJA3, DVL2, ECT2, EEF1A1, FBL, FOXC1, GART, GBA1, GTF2I, GTPBP4, HDAC2, IRAK1, MRPL10, MTHFD1L, MTOR, NASP, NCOR1, PDCD11, POLE, PSMC4, RPL3, RPS7, SRSF3
Column: pone.0259128.s008.xlsx-IPA-Unnamed_16
Caption: study are available from the Massive data repository (https://massive.ucsd.edu) using the identifiers listed in **S5 Table**  Reactome pathways analysis.(XLSX)  Click here for additional data file

Genes (27): BRCA1, BZW1, CDC42EP1, CNP, COQ8A, DDX20, DVL2, ECT2, EEF1A1, EXOSC10, FBXO7, GBA1, GTF2I, GTF3C1, H3C14, HJURP, IARS2, IRF2BP1, MTOR, NCAPG2, POLE, PSMA4, RBM39, RPL15, SAMHD1, SEC16A, TP53
Column: pone.0259128.s008.xlsx-IPA-Unnamed_17
Caption: study are available from the Massive data repository (https://massive.ucsd.edu) using the identifiers listed in **S5 Table**  Reactome pathways analysis.(XLSX)  Click here for additional data file

Genes (29): BZW1, CDC42EP1, CDKN2A, COPB1, CSNK2B, DGKE, ECT2, EEF1A1, FAHD2A, FBL, FOXC1, GBA1, H1-3, H3C14, H3C7, HDAC2, HLTF, LTN1, MDN1, NASP, NOC3L, NXF1, PSMC4, RPL18, RPS15, SLC25A6, TAF1, TP53, TSC2
Column: pone.0259128.s008.xlsx-IPA-Unnamed_18
Caption: study are available from the Massive data repository (https://massive.ucsd.edu) using the identifiers listed in **S5 Table**  Reactome pathways analysis.(XLSX)  Click here for additional data file

Genes (24): CDC42EP1, CDCA8, CNP, CSNK2B, DNA2, FBL, FOXC1, GTF2I, H3C7, HDAC2, HJURP, IARS2, INCENP, MCM3, MTOR, NCAPG2, PDCD2, PPP1CA, PSMC5, RPS2, RPS7, SRRM2, TCP1, TSC2
Column: pone.0259128.s008.xlsx-IPA-Unnamed_19
Caption: study are available from the Massive data repository (https://massive.ucsd.edu) using the identifiers listed in **S5 Table**  Reactome pathways analysis.(XLSX)  Click here for additional data file

Genes (28): CDCA8, CDKN2A, COPB1, DDB1, DNAJB2, DVL2, FIP1L1, GBA1, GTF2I, GTPBP4, HDAC2, HJURP, HLTF, IARS2, MCM3, MCM3AP, MGA, NASP, NOC3L, PELO, PSMC4, PSMD10, RBM39, RPS7, SRSF3, SUCLA2, TP53, VWA8
Column: pone.0259128.s008.xlsx-IPA-Unnamed_20
Caption: study are available from the Massive data repository (https://massive.ucsd.edu) using the identifiers listed in **S5 Table**  Reactome pathways analysis.(XLSX)  Click here for additional data file

Genes (26): CDKN2A, CNP, COQ8A, DDX20, DVL2, ECT2, GART, GTF2I, GTPBP4, H1-3, HJURP, HLTF, HNRNPF, IRAK1, MCM3AP, MT-ATP8, MTOR, NCOR1, PDCD2, PPP1CA, RNF213, RPL10, RRP1B, TAF1, TP53, TSC2
Column: pone.0259128.s008.xlsx-IPA-Unnamed_21
Caption: study are available from the Massive data repository (https://massive.ucsd.edu) using the identifiers listed in **S5 Table**  Reactome pathways analysis.(XLSX)  Click here for additional data file

Genes (25): CNP, COPB1, COQ8B, DGKE, DYNLT1, EEF1A1, GBA1, H1-3, HDAC2, INCENP, IRF2BP1, KIAA1671, MDN1, MTOR, NONO, PDCD2, PELO, PSMC4, RPL10, RPL3, SENP3, SKP1, TCERG1, TSC2, UBR5
Column: pone.0259128.s008.xlsx-IPA-Unnamed_22
Caption: study are available from the Massive data repository (https://massive.ucsd.edu) using the identifiers listed in **S5 Table**  Reactome pathways analysis.(XLSX)  Click here for additional data file

Genes (26): COPB1, COQ8A, DDX20, DNAJA3, ECT2, EXOC1, GPN1, HDAC2, HNRNPL, LLGL1, MCM3, MGA, MRPL10, MTOR, NAP1L1, NCOR1, NUMA1, PI4KA, PSMC4, RPL15, RPL9, RPS7, SETX, TAF1, TP53, TUBB3
Column: pone.0259128.s008.xlsx-IPA-Unnamed_23
Caption: study are available from the Massive data repository (https://massive.ucsd.edu) using the identifiers listed in **S5 Table**  Reactome pathways analysis.(XLSX)  Click here for additional data file

Genes (25): COQ8A, COQ8B, DGKE, DNAJB2, EEF1A1, FASTKD5, GTPBP4, HLTF, HNRNPL, LLGL1, LTN1, MCM3AP, MTOR, NASP, NCAPD3, NONO, NUP153, POLE, RPL18, RPLP0, RPS7, SERPINH1, SF3A2, TCP1, TUBA1C
Column: pone.0259128.s008.xlsx-IPA-Unnamed_24
Caption: study are available from the Massive data repository (https://massive.ucsd.edu) using the identifiers listed in **S5 Table**  Reactome pathways analysis.(XLSX)  Click here for additional data file

Genes (25): COQ8B, CSNK2B, DHX15, ECT2, FBL, FIP1L1, HDAC2, HNRNPL, LLGL1, MCM3, MTOR, NAP1L1, NCAPD3, NCAPG2, NUP153, OFD1, PELO, PSMA4, RPL18A, RPS7, SERPINH1, SF3B2, THOC2, TP53, TUBB3
Column: pone.0259128.s008.xlsx-IPA-Unnamed_25
Caption: study are available from the Massive data repository (https://massive.ucsd.edu) using the identifiers listed in **S5 Table**  Reactome pathways analysis.(XLSX)  Click here for additional data file

Genes (23): CSNK2B, DDB1, DNA2, ESYT2, FBXO7, GTF2I, HSD17B12, INCENP, MCM3AP, MTOR, NASP, NCAPG2, NCAPH2, NXF1, PDCD2, POLE, RPL15, RPL23, SF3B2, SNRNP200, SRSF3, TP53, U2AF2
Column: pone.0259128.s008.xlsx-IPA-Unnamed_26
Caption: study are available from the Massive data repository (https://massive.ucsd.edu) using the identifiers listed in **S5 Table**  Reactome pathways analysis.(XLSX)  Click here for additional data file

Genes (21): DDB1, DDX20, DNAJA3, EXOC1, GART, GTF3C1, INCENP, INTS3, MGA, NASP, NCAPD3, NCAPH2, NCOR1, NONO, PI4KA, PSMC5, RPL3, SON, THOC2, TSC2, UBE3C
Column: pone.0259128.s008.xlsx-IPA-Unnamed_27
Caption: study are available from the Massive data repository (https://massive.ucsd.edu) using the identifiers listed in **S5 Table**  Reactome pathways analysis.(XLSX)  Click here for additional data file

Genes (21): DDX20, DGKE, DNAJB2, FOXC1, GBA1, GTPBP4, INTS1, IRAK1, MTHFD1L, NCAPG2, NCOR1, NONO, NUMA1, POLE, PSMC4, RPL32, RPL9, SETX, SRRM2, TP53, UBR5
Column: pone.0259128.s008.xlsx-IPA-Unnamed_28
Caption: study are available from the Massive data repository (https://massive.ucsd.edu) using the identifiers listed in **S5 Table**  Reactome pathways analysis.(XLSX)  Click here for additional data file

Genes (21): DGKE, DHX15, DVL2, GART, HDAC2, IRAK1, MDN1, MTOR, NCAPH2, NONO, NUMA1, NUP153, NXF1, PSMC5, RNF213, RPL9, RPS15, SF3B2, SRSF3, TSC2, WWP1
Column: pone.0259128.s008.xlsx-IPA-Unnamed_29
Caption: study are available from the Massive data repository (https://massive.ucsd.edu) using the identifiers listed in **S5 Table**  Reactome pathways analysis.(XLSX)  Click here for additional data file

Genes (21): DHX15, DNA2, EARS2, GBA1, HJURP, IARS2, LLGL1, MTOR, NAP1L1, NCOR1, NUMA1, PELO, PSMA4, PSMC5, RPL10, RPL18, RPLP0, SLC25A6, SNRNP200, TCERG1, TUBA1C
Column: pone.0259128.s008.xlsx-IPA-Unnamed_30
Caption: study are available from the Massive data repository (https://massive.ucsd.edu) using the identifiers listed in **S5 Table**  Reactome pathways analysis.(XLSX)  Click here for additional data file

Genes (20): DNA2, DNAJB2, ECT2, GTF2I, HLTF, IRAK1, MCM3, NASP, NUMA1, POLE, PPP1CA, PSMC4, PSMD10, RBBP4, RPL15, RPL3, RPS15, SRRM2, TUBB3, U2AF2
Column: pone.0259128.s008.xlsx-IPA-Unnamed_31
Caption: study are available from the Massive data repository (https://massive.ucsd.edu) using the identifiers listed in **S5 Table**  Reactome pathways analysis.(XLSX)  Click here for additional data file

Genes (20): DNAJA3, DVL2, EEF1A1, GTF3C1, HNRNPF, MCM3AP, NCAPH2, NUP153, NXF1, PSMA4, RBM39, RPL18, RPS2, SAMHD1, SEC16A, SETX, SLC25A6, SRSF3, SUCLA2, U2AF2
Column: pone.0259128.s008.xlsx-IPA-Unnamed_32
Caption: study are available from the Massive data repository (https://massive.ucsd.edu) using the identifiers listed in **S5 Table**  Reactome pathways analysis.(XLSX)  Click here for additional data file

Genes (18): DNAJB2, EARS2, ESYT2, GTPBP4, IARS2, MGA, MTOR, NCOR1, OFD1, PPP1CA, PSMC4, RPL10, RPS7, SEC61A1, SF3B2, SNRNP200, TAF1, TCERG1
Column: pone.0259128.s008.xlsx-IPA-Unnamed_33
Caption: study are available from the Massive data repository (https://massive.ucsd.edu) using the identifiers listed in **S5 Table**  Reactome pathways analysis.(XLSX)  Click here for additional data file

Genes (19): DVL2, ECT2, EXOC1, HDAC2, INCENP, MT-ATP8, NASP, NONO, PELO, PSMA4, RPL23, SAMHD1, SEC16A, SERPINH1, SLC25A6, SNRNP200, SON, TCERG1, TP53
Column: pone.0259128.s008.xlsx-IPA-Unnamed_34
Caption: study are available from the Massive data repository (https://massive.ucsd.edu) using the identifiers listed in **S5 Table**  Reactome pathways analysis.(XLSX)  Click here for additional data file

Genes (21): DYNLT1, EARS2, EEF1A1, EXOSC10, HLTF, INTS1, MTOR, NCAPG2, NUMA1, POLE, PSMC4, RRP1B, SENP3, SETX, SF3B2, SNRNP200, SRRM2, SRSF3, TICRR, TP53, TSC2
Column: pone.0259128.s008.xlsx-IPA-Unnamed_35
Caption: study are available from the Massive data repository (https://massive.ucsd.edu) using the identifiers listed in **S5 Table**  Reactome pathways analysis.(XLSX)  Click here for additional data file

Genes (19): EARS2, ECT2, ESYT2, FAHD2A, HNRNPF, INTS5, NCAPH2, NCOR1, NUP153, PPP1CA, PSMC5, SAMHD1, SF3B2, SON, SRSF3, TCP1, THOC2, TP53, TUBA1C
Column: pone.0259128.s008.xlsx-IPA-Unnamed_36
Caption: study are available from the Massive data repository (https://massive.ucsd.edu) using the identifiers listed in **S5 Table**  Reactome pathways analysis.(XLSX)  Click here for additional data file

Genes (18): ECT2, EEF1A1, EXOC1, FIP1L1, HNRNPL, IRAK1, NCOR1, NONO, NXF1, RBBP4, SAP30L, SON, SRSF3, TAF1, TOR1AIP2, TP53, TRMT2A, TUBB3
Column: pone.0259128.s008.xlsx-IPA-Unnamed_37
Caption: study are available from the Massive data repository (https://massive.ucsd.edu) using the identifiers listed in **S5 Table**  Reactome pathways analysis.(XLSX)  Click here for additional data file

Genes (18): EEF1A1, ESYT2, EXOSC10, FOXC1, HSD17B12, KIAA1671, NOC3L, OFD1, RBM39, RPL23, SEC61A1, SPTLC1, TCP1, TP53, TRO, TSC2, TUBA1C, UQCRC2
Column: pone.0259128.s008.xlsx-IPA-Unnamed_38
Caption: study are available from the Massive data repository (https://massive.ucsd.edu) using the identifiers listed in **S5 Table**  Reactome pathways analysis.(XLSX)  Click here for additional data file

Genes (17): ESYT2, EXOC1, FAHD2A, GART, IARS2, LLGL1, NUMA1, PDCD2, PI4KA, RPL10, SAMHD1, SETX, SUCLA2, TP53, TSC2, TUBB3, XPOT
Column: pone.0259128.s008.xlsx-IPA-Unnamed_39
Caption: study are available from the Massive data repository (https://massive.ucsd.edu) using the identifiers listed in **S5 Table**  Reactome pathways analysis.(XLSX)  Click here for additional data file

Genes (16): EXOC1, EXOSC10, FASTKD5, GBA1, HACL2, LTN1, PDCD2, PI4KA, POLE, RPL3, SF3B2, TAF1, TSC2, TUBA1C, UBE3C, UBR5
Column: pone.0259128.s008.xlsx-IPA-Unnamed_40
Caption: study are available from the Massive data repository (https://massive.ucsd.edu) using the identifiers listed in **S5 Table**  Reactome pathways analysis.(XLSX)  Click here for additional data file

Genes (14): EXOSC10, FAHD2A, FBL, GPN1, INTS3, MCM3, PELO, POLE, PSMD10, RPL9, SKP1, TCERG1, TUBB3, UBR5
Column: pone.0259128.s008.xlsx-IPA-Unnamed_41
Caption: study are available from the Massive data repository (https://massive.ucsd.edu) using the identifiers listed in **S5 Table**  Reactome pathways analysis.(XLSX)  Click here for additional data file

Genes (16): FAHD2A, FASTKD5, FBXO7, GTF2I, IRAK1, MCM3AP, PI4KA, PSMA4, RBBP4, RPLP0, SNRNP200, THOC2, TP53, UBE3C, UBR5, WWP1
Column: pone.0259128.s008.xlsx-IPA-Unnamed_42
Caption: study are available from the Massive data repository (https://massive.ucsd.edu) using the identifiers listed in **S5 Table**  Reactome pathways analysis.(XLSX)  Click here for additional data file

Paper: PMC8598058 (part 1 of 6)
